Paper: PMC12508061
Gene lists read by software from the paper's tables and supplementary files (Rummagene). Names were converted to human gene symbols, whatever the organism studied; row order is not kept.

Column: 41467_2025_63863_MOESM2_ESM.pdf-0-TNF; 41467_2025_63863_MOESM2_ESM.pdf-0-TNF_1
Genes (24): IL2 IL5 CXCL10 IL17F IL15 IL1B IL22 FGF2 IL18 IL6 IL3 IL27 IL7 CCL7 IL17A IFNA1 CCL5 EGF IL4 CCL2 IL10 TNF IL13 IL9
